Source: Rummagene, which extracts columns of genes from supplementary tables. Genes are given as human symbols even where the study used another organism, and not in the table's order.

Genes (53): APC APC2 AXIN1 AXIN2 CTNNB1 CTNNBIP1 DKK1 DKK2 DKK4 DVL1 DVL2 DVL3 FOSL1 FZD1 FZD10 FZD2 FZD3 FZD4 FZD5 FZD6 FZD7 FZD8 FZD9 GSK3B JUN LEF1 LRP5 LRP6 SMAD2 SMAD3 SMAD4 TCF7 TCF7L1 TCF7L2 WNT1 WNT10A WNT10B WNT11 WNT16 WNT2 WNT2B WNT3 WNT3A WNT4 WNT5A WNT5B WNT6 WNT7A WNT7B WNT8A WNT8B WNT9A WNT9B
Column: mmc1.xlsx-List_of_genes_in_pathways-WNT_pathway; mmc1.xlsx-PCA_WNT_pathway-PCA_WNT_pathway

Genes (50): ADAM10 ADAM17 APH1A APH1B CBFA2T2 CIRSR DLL1 DLL3 DLL4 DTX1 DTX2 DTX3 DTX3L DTX4 DVL1 DVL2 DVL3 HDAC1 HDAC2 HES1 HES5 HES7 JAG1 JAG2 KAT2A KAT2B LFNG MAML1 MAML2 MAML3 MFNG MIB1 MIB2 NCOR2 NCSTN NOTCH1 NOTCH2 NOTCH2NLA NOTCH3 NOTCH4 NUMB NUMBL PSEN1 PSEN2 PSENEN PTCRA RBPJ RBPJL RFNG SNW1
Column: mmc1.xlsx-List_of_genes_in_pathways-NOTCH_pathway; mmc1.xlsx-PCA_NOTCH_pathway-PCA_NOTCH_pathway

Genes (58): ACVR1 ARID4B BCAR3 BMP2 BMPR1A BMPR2 CDH1 CDK9 CDKN1C ENG FKBP1A FNTA FURIN HDAC1 HIPK2 ID1 ID2 ID3 IFNGR2 JUNB KLF10 LEFTY2 LTBP2 MAP3K7 NCOR2 NOG PMEPA1 PPM1A PPP1CA PPP1R15A RAB31 RHOA SERPINE1 SKI SKIL SLC20A1 SMAD1 SMAD2 SMAD3 SMAD4 SMAD6 SMAD7 SMAD9 SMURF1 SMURF2 SPTBN1 TGFB1 TGFB2 TGFB3 TGFBR1 TGFBR2 TGIF1 THBS1 TJP1 TRIM33 UBE2D3 WWTR1 XIAP
Column: mmc1.xlsx-List_of_genes_in_pathways-TGFB_pathway; mmc1.xlsx-PCA_TGFB_pathway-PCA_TGFB_pathway

Paper: PMC11385410
